Gene lists read by software from the paper's tables and supplementary files (Rummagene). Names were converted to human gene symbols, whatever the organism studied; row order is not kept.

Genes (1272): A4GALT, AAAS, AADAT, AAGAB, AARS1, AASDH, AASDHPPT, AATF, ABCA1, ABCA6, ABCA9, ABCB7, ABCD3, ABCE1, ABHD10, ABHD4, ABI2, ABRAXAS1, ABRAXAS2, ABT1, ACAA2, ACACA, ACADM, ACADSB, ACAT2, ACBD5, ACBD6, ACLY, ACO2, ACOT13, ACP1, ACTL6A, ACTR10, ACTR1A, ACTR3B, ACTR6, ACTR8, ACY1, ADAMTS8, ADAP1, ADAT1, ADH1A, ADH1B, ADH5, ADIPOR1, ADNP, ADNP2, ADO, ADPRH, ADSL, ADSS1, AFF4, AFG2A, AFG3L2, AGBL5, AGGF1, AGK, AGPAT5, AGPS, AGTPBP1, AIMP1, AK2, AKAP10, AKAP9, AKIRIN2, ALDH1L1, ALG14, ALG8, ALG9, ALKBH8, ALMS1, ALS2, AMD1, AMN1, AMZ2, ANAPC10, ANAPC13, ANAPC16, ANAPC2, ANAPC4, ANKRD13C, ANKRD13D, ANKRD16, ANKRD26, ANKRD28, ANKRD52, ANLN, ANP32A, ANP32B, ANP32E, ANXA6, AP1AR, AP1G1, AP2M1, AP3B1, AP3M1, AP3S1, APC, APOD, APOO, APOOL, APPBP2, APPL1, AQR, ARCN1, ARFIP1, ARHGAP11A, ARHGAP12, ARHGAP19, ARHGEF10L, ARID1A, ARID1B, ARID5A, ARIH1, ARL13B, ARL6IP1, ARL6IP6, ARLN, ARMC1, ARPP19, ARSB, ARSK, ART5, ASB8, ASCC1, ASCC3, ASF1A, ASF1B, ASNSD1, ASPM, ATAD1, ATAD2, ATAD2B, ATAD5, ATE1, ATF7IP, ATG12, ATG2B, ATG3, ATG4C, ATG5, ATIC, ATL2, ATP13A3, ATP2B1, ATP5F1A, ATP5F1B, ATP5F1C, ATP5ME, ATP5MJ, ATP5PO, ATP6V0A2, ATP6V0D1, ATP6V1D, ATPSCKMT, ATR, AURKA, AURKB, AVL9, AZI2, AZIN1, B4GALT3, BARD1, BAZ1A, BAZ1B, BCCIP, BCKDHB, BCL6, BCLAF1, BCS1L, BDP1, BFAR, BHLHE41, BIRC2, BIRC5, BLM, BLMH, BLOC1S2, BLVRB, BLZF1, BNIP1, BNIP2, BOD1, BPTF, BRCA1, BRCA2, BRD8, BRIP1, BRIX1, BRWD1, BSPRY, BTAF1, BTBD1, BTF3, BTF3L4, BTRC, BUB1, BUB1B, BUB3, BUD13, BZW1, C11orf58, C1QBP, C1orf174, C1orf94, C5orf22, C5orf24, C5orf34, C9orf72, CAB39, CALML6, CAMK2G, CAMP, CAMSAP1, CAPRIN1, CASD1, CASP2, CASTOR1, CBFA2T2, CBFB, CBLL1, CBX2, CCAR1, CCDC112, CCDC138, CCDC14, CCDC15, CCDC150, CCDC18, CCDC77, CCDC82, CCDC88A, CCDC91, CCDC9B, CCNA2, CCNB1, CCNB2, CCNC, CCNE2, CCNF, CCNG1, CCNT2, CCNY, CCT4, CCT5, CCT6A, CCT7, CDC123, CDC14A, CDC20, CDC23, CDC25A, CDC25C, CDC37L1, CDC42EP1, CDC45, CDC5L, CDC6, CDC7, CDCA2, CDCA3, CDCA4, CDCA5, CDCA7, CDCA8, CDK1, CDK12, CDK13, CDK15, CDK2, CDKN2AIP, CDKN3, CDT1, CDV3, CDYL, CEBPB, CENPA, CENPE, CENPF, CENPH, CENPI, CENPK, CENPL, CENPM, CENPO, CEP135, CEP290, CEP43, CEP55, CEP63, CEP70, CEP97, CETN3, CFDP1, CGGBP1, CHCHD1, CHCHD3, CHD1, CHEK1, CHIC2, CHMP5, CHTF8, CIAO2A, CIAO2B, CIP2A, CISD2, CKAP2, CKAP2L, CKAP5, CLDND1, CLPX, CMAS, CNBP, CNOT1, CNOT10, CNOT6, CNOT7, CNOT8, COG5, COIL, COL27A1, COL9A3, COMMD2, COPB1, COPB2, COPS2, COPS3, COPS4, COPS6, COQ7, COX15, COX16, COX18, COX7A2, COX7A2L, CPEB1, CPNE1, CPSF3, CRBN, CRIPT, CRNKL1, CSE1L, CSNK1G3, CSTF1, CSTF2T, CSTPP1, CTCF, CTDSPL2, CTR9, CUL1, CUL2, CUL5, CWC27, CWF19L1, CYB5B, CYP20A1, CYS1, DACT3, DAD1, DARS2, DBF4, DBR1, DBT, DCAF10, DCAF12, DCAF16, DCAF17, DCAF7, DCAF8, DCBLD2, DCLRE1A, DCLRE1C, DCP2, DCTN4, DCUN1D1, DCUN1D4, DCUN1D5, DDX10, DDX18, DDX20, DDX28, DDX46, DDX50, DDX52, DDX59, DEK, DENND4A, DEPDC1, DEPDC1B, DGUOK, DHTKD1, DHX15, DHX29, DHX33, DHX35, DHX40, DHX57, DHX9, DIAPH3, DLAT, DLD, DLGAP5, DMTF1, DNAJA2, DNAJC16, DNAJC19, DNAJC24, DNAJC27, DNAJC9, DNTTIP2, DONSON, DPAGT1, DPF2, DPH5, DPM1, DPY30, DRG1, DSCC1, DSN1, DTL, DUS4L, DUSP11, DYNC1LI1, DYNC2I1, DYNLL1, DZIP3, E2F1, E2F2, E2F7, ECT2, EFCAB7, EFTUD2, EI24, EIF2A, EIF2AK1, EIF2B3, EIF2B4, EIF2S1, EIF3A, EIF3H, EIF3I, EIF3J, EIF3L, ELAC2, ELF2, ELMOD2, ELP3, EPC1, EPM2AIP1, ERAL1, ERCC6, ERCC8, ERGIC1, ERH, ERI2, ERI3, ESPL1, ETAA1, ETF1, ETFA, ETNK1, EXO1, EXOC4, EXOC5, EXOSC1, EXOSC10, EXOSC2, EXOSC9, EYA3, EZH2, FAF2, FAM174C, FANCA, FANCB, FANCC, FANCD2, FANCI, FANCL, FANCM, FASTKD2, FASTKD3, FBXL5, FBXO21, FBXO22, FBXO30, FBXO32, FBXO5, FBXW11, FBXW2, FCF1, FEM1B, FEM1C, FEN1, FERRY3, FIBCD1, FIGNL1, FKTN, FLVCR1, FOSL1, FOXM1, FRYL, FUBP1, FUBP3, FUS, FXYD1, FYTTD1, G3BP1, G3BP2, GABPB1, GADD45B, GDI2, GEMIN5, GEN1, GET1, GET3, GFM2, GGNBP2, GGT1, GHITM, GIN1, GINS1, GINS2, GINS3, GJC1, GLO1, GLUD1, GMFB, GMNN, GMPS, GNAS, GNE, GNL2, GORASP2, GOT2, GPATCH8, GPBP1, GPIHBP1, GPN1, GPN3, GPR157, GRPEL2, GRSF1, GSK3B, GTF2E1, GTF2H1, GTF3C2, GTF3C3, GTF3C4, GTPBP4, GTSE1, H2AZ1, HACE1, HADHA, HAPSTR1, HAT1, HAUS3, HAUS6, HBS1L, HDAC2, HDAC3, HDIP1, HEATR3, HECTD1, HELLS, HELZ, HIF1AN, HINT1, HINT3, HJURP, HLTF, HMG20A, HMGB2, HMGCR, HMGN3, HMGN4, HMGXB4, HMMR, HNRNPA0, HNRNPA2B1, HNRNPAB, HNRNPD, HNRNPF, HNRNPH3, HNRNPM, HNRNPR, HNRNPU, HP1BP3, HSBP1, HSDL2, HSF2, HSPA14, HSPA4, HSPA9, HSPD1, HTT, IARS1, IARS2, IBTK, IDH3B, IDI1, IFT38, IFT52, IFT80, IGFN1, IK, IKZF5, ILF2, IMMT, IMPDH2, ING5, INTS12, INTS2, INTS4, INTS9, IPO7, IPO9, IQCB1, IREB2, ISCA1, ITGB3BP, JARID2, JKAMP, JMJD1C, JRKL, KATNA1, KDM1A, KHDC4, KHDRBS1, KIF11, KIF14, KIF15, KIF18A, KIF1B, KIF20A, KIF20B, KIF22, KIF23, KIF2A, KIF2C, KIF4A, KLF2, KLHDC2, KNTC1, KPNA4, KPNB1, KRIT1, LARP1, LARP1B, LARP7, LARS1, LBR, LIAS, LIN54, LIN7C, LIN9, LMNB1, LMNB2, LMTK2, LRMDA, LRP10, LRPPRC, LRRC40, LSM14A, LSM14B, LSM5, LSM6, LTAP1, LTV1, LUC7L3, LYRM2, LYRM4, LYRM7, LZIC, M6PR, MACIR, MAFF, MANBAL, MAP3K4, MAPKAP1, MARF1, MASTL, MBIP, MBTD1, MCM10, MCM2, MCM3, MCM4, MCM6, MCM7, MCM8, MCPH1, MDH1, MDH2, MED1, MED10, MED17, MED20, MED23, MED6, MED7, MELK, METAP2, METTL14, METTL5, METTL8, MINPP1, MKI67, MKLN1, MLLT10, MMADHC, MNAT1, MND1, MPHOSPH10, MPHOSPH9, MRPL1, MRPL18, MRPL19, MRPL22, MRPL3, MRPL30, MRPL35, MRPL37, MRPL39, MRPL42, MRPL44, MRPL45, MRPL46, MRPL47, MRPL50, MRPS16, MRPS18A, MRPS22, MRPS27, MRPS33, MRPS35, MRPS5, MSH2, MSH6, MSL2, MTBP, MTCH2, MTF2, MTHFD1, MTIF2, MTMR2, MTO1, MTPAP, MTRFR, MVP, MYBL2, MYNN, NAA15, NAA38, NAA50, NACC2, NAE1, NARS2, NASP, NAT10, NCAPD2, NCAPD3, NCAPG, NCAPG2, NCAPH, NCBP1, NCKAP1, NCOA4, NCOA5, NCOA6, NDC80, NDUFA8, NDUFAB1, NDUFAF1, NDUFB5, NDUFS1, NDUFS2, NEDD1, NEDD8, NEIL3, NEK2, NEK4, NFATC3, NFYA, NGDN, NGLY1, NIF3L1, NIP7, NIPA2, NIPBL, NIPSNAP2, NKAPD1, NKRF, NKTR, NOB1, NOC3L, NOL10, NOL11, NOL7, NOL8, NOLC1, NOP16, NOP58, NPAT, NSD1, NSD2, NSUN2, NUDT21, NUF2, NUP133, NUP155, NUP160, NUP35, NUP37, NUP42, NUP43, NUP88, NUP98, NUSAP1, OIP5, OLIG1, OLIG2, ORC1, ORC2, ORC3, ORC4, ORC5, OSGEPL1, P2RX2, PACRGL, PAICS, PAIP1, PAIP2, PALB2, PALS1, PAPOLG, PARP1, PARP16, PATL1, PAXIP1, PCF11, PCLAF, PCMT1, PCNA, PDHB, PDS5A, PEX1, PEX19, PFDN4, PGD, PHAF1, PHF3, PHF6, PHIP, PIGU, PIK3R4, PIKFYVE, PKMYT1, PKP4, PLAA, PLEKHA3, PLEKHA8, PLK1, PLK4, PLRG1, PMPCB, PMS1, POC5, POFUT1, POLA1, POLD3, POLE2, POLQ, POLR2B, POLR2C, POLR2G, POLR2K, POLR3F, POT1, POU3F3, PPAT, PPIG, PPIL4, PPIP5K2, PPP1CB, PPP1CC, PPP2R2D, PPP2R3C, PPP4R2, PPP6R3, PPWD1, PRC1, PRDX3, PRIM2, PRKAG1, PRKDC, PRMT3, PRMT6, PRP4K, PRPF38A, PRPF39, PRPF4, PRPF40A, PRPF8, PRPS1, PRPSAP2, PRR11, PSIP1, PSMA1, PSMA2, PSMA3, PSMA5, PSMA7, PSMB2, PSMB7, PSMC2, PSMC3IP, PSMD10, PSMD11, PSMD12, PSMD14, PSMD2, PSMD6, PSMD7, PSME3, PSME3IP1, PSRC1, PTBP2, PTCD3, PTDSS1, PTTG1, PUM1, PUS1, PUS7, QNG1, QSER1, RAB18, RABEP1, RACGAP1, RAD17, RAD18, RAD21, RAD51, RAD51AP1, RAD54B, RAD54L, RAE1, RALY, RAMP1, RARS1, RASA2, RBAK, RBBP6, RBL1, RBM18, RBM22, RBM25, RBM26, RBM41, RBM45, RCOR3, RDX, REXO2, RFC1, RFC2, RFC3, RFC4, RFWD3, RFX3, RHOA, RHOBTB3, RIMOC1, RINT1, RIOK2, RMI1, RNASEH2A, RNF11, RNF14, RNF20, RNGTT, RPAP2, RPE, RPF1, RPL11, RPL15, RPL22, RPP30, RPS29, RRAD, RRM1, RRM2, RRN3, RRP36, RSL1D1, RSL24D1, RTRAF, RWDD2B, SACK1D, SAMM50, SAP130, SASS6, SAXO5, SCAMP1, SCG2, SCOC, SCRN3, SCYL2, SDHAF2, SEC23IP, SEC24B, SEH1L, SENP1, SEPSECS, SERBP1, SF3A3, SF3B3, SFPQ, SFT2D3, SHLD2, SIRT1, SKA2, SKA3, SKIC3, SKP1, SLAIN2, SLC25A13, SLC25A17, SLC25A3, SLC25A36, SLC25A40, SLC30A6, SLC30A9, SLC35A3, SLC35B4, SLC37A3, SLC38A9, SLC3A1, SLTM, SMAD4, SMAP1, SMARCA5, SMARCAD1, SMARCC1, SMC2, SMC3, SMC4, SMNDC1, SNRNP40, SNRPB, SNRPC, SNRPD1, SNX2, SNX4, SNX6, SNX8, SOD1, SP3, SP4, SPAG5, SPAST, SPC24, SPC25, SPCS1, SPTY2D1, SREK1, SRI, SRP68, SRPK1, SRSF1, SRSF3, SRSF5, SRSF7, SSB, SSRP1, STAM, STAMBP, STARD7, STAU1, STIL, STIP1, STOML2, STT3A, STYX, SUCLG1, SUPT16H, SUPT4H1, SUV39H2, SUZ12, TAB2, TAF15, TAF1B, TAF5, TAF7, TAPT1, TARDBP, TARS1, TAS1R1, TAS2R4, TBP, TCERG1, TDP1, TENT2, TERF2, TEX10, TFAM, TFB1M, THAP1, THAP9, THOC7, THRB, THUMPD1, THUMPD3, TIMELESS, TIMM9, TLX1, TM9SF4, TMEM126B, TMEM135, TMEM14C, TMEM161B, TMEM18, TMEM209, TMEM33, TMEM41A, TMEM59, TMEM60, TMEM68, TMEM97, TMPO, TNKS2, TOP1, TOP2A, TOP2B, TOPBP1, TOPORS, TOX4, TPX2, TRA2B, TRIM24, TRIM37, TRIP13, TRIP4, TRMT11, TRMT112, TRMT61A, TROAP, TRPC4AP, TRPM7, TRRAP, TSG101, TSLIG3B, TSN, TTC1, TTC33, TTC9C, TTF1, TTK, TUBGCP4, TYMS, UBA2, UBA5, UBA6, UBAP1, UBE2C, UBE2D2, UBE2D3, UBE2G1, UBE2K, UBE2T, UBE4A, UBQLN1, UBR2, UBR3, UBXN4, UFSP2, UMPS, UNC50, UNG, UPF2, UQCRC2, USP1, USP34, USP38, USP39, USP7, USP8, UTP15, UTP18, VAMP5, VAPB, VBP1, VDAC2, VIRMA, VPS26A, VPS29, VTA1, WAC, WDHD1, WDR11, WDR12, WDR19, WDR35, WDR36, WDR55, WDR70, WDR75, WDR76, WTAP, XCR1, XPO1, XPO5, XPO7, XRCC2, XRCC5, XRN2, YME1L1, YTHDC2, YTHDF1, YWHAQ, ZBED8L, ZC3H14, ZC3H15, ZC3H8, ZC3HC1, ZCCHC10, ZCCHC9, ZDHHC17, ZDHHC21, ZDHHC4, ZDHHC6, ZFP82, ZFP91, ZFR, ZFYVE16, ZKSCAN1, ZKSCAN5, ZNF12, ZNF138, ZNF146, ZNF189, ZNF207, ZNF22, ZNF248, ZNF277, ZNF3, ZNF397, ZNF480, ZNF507, ZNF510, ZNF519, ZNF569, ZNF586, ZNF613, ZNF638, ZNF639, ZNF644, ZNF654, ZNF680, ZNF711, ZNF75A, ZNF776, ZNF92, ZNHIT3, ZNHIT6, ZRANB1, ZRANB2, ZRANB3, ZSCAN16, ZSCAN21, ZW10, ZWILCH, ZWINT, ZZZ3
Column: Table_1.xls-rhabd_mods-Module_1
Caption: multiple RMS gene expression datasets and 50 consensus gene expression modules were generated ( **Supplementary Table S1**)  The 50 consensus modules. xlsx  Click here for additional data file

Genes (503): ABAT, ABCA2, ABCA7, ABCB8, ABCC3, ABCC9, ABCF2, ABCG1, ABTB2, ACADL, ACO1, ACOT4, ACOT9, ACSF2, ACSL3, ACSS1, ADA, ADAM10, ADAM17, ADAM22, ADAM9, ADAMTS14, ADAMTS17, ADAMTS7, ADAMTS9, ADAMTSL1, ADARB1, ADCK2, ADCK5, ADCY3, ADCYAP1, ADCYAP1R1, ADISSP, ADRA2A, ADRA2C, ADRB2, AGXT, AHCYL2, AHDC1, AJAP1, AKR7A3, ALAD, ALG8, ALK, ALOX15, AMPD2, ANK2, ANKLE1, ANKRD18A, ANKRD29, ANKRD44, ANKRD46, ANKRD50, ANKRD6, ANKS1B, ANKS6, ANO1, AP1S2, AP3M2, APAF1, AQP2, ARCN1, ARFGEF1, ARHGAP25, ARHGAP26, ARHGAP28, ARHGAP29, ARHGAP6, ARHGEF40, ARMC1, ARRB1, ARSF, ARSJ, ASAP1, ASH2L, ASNS, ASPH, ASTN2, ATP6V1C1, ATP6V1H, ATP8B4, AZIN1, B3GAT1, BAG4, BAIAP2L1, BARX2, BCAM, BCL9, BCL9L, BDH1, BDNF, BICC1, BIN3, BMP1, BMP4, BMPR1B, BNIP3L, BPNT2, BRF2, BRSK2, BTBD3, C20orf96, C8orf33, CABLES1, CACNA1G, CACNA2D1, CACNA2D3, CACNG4, CAD, CALHM2, CALR, CALU, CBFA2T3, CBX2, CCDC25, CCDC57, CCIN, CCKBR, CCND1, CDH11, CDK8, CELA2B, CHD4, CHMP7, CHRAC1, CHRNA6, CHRNB3, CHST6, CHST8, CIBAR1, CKAP5, CLASP2, CLCN2, CLN6, CLN8, CNNM4, CNOT7, CNR1, COL12A1, COL27A1, COL9A3, COLEC12, COMMD5, COPB1, COPS5, COQ8A, COX6C, CPNE3, CPXM1, CRABP1, CREB5, CRISPLD1, CRTAP, CSPP1, CSRNP3, CYREN, DAG1, DAPK1, DCHS1, DCTN6, DCX, DDHD2, DDX10, DECR1, DERL1, DIP2B, DIPK2A, DLC1, DLGAP2, DLK2, DNAJB5, DNMBP, DOCK11, DOCK9, DPAGT1, DPF2, DPY19L4, DTWD1, DYRK1B, E2F5, E2F6, EBAG9, ECHS1, EDC4, EFEMP2, EFNA5, EFNB3, EGFR, EIF2AK1, EIF3E, EIF3H, EIF4EBP1, ELK3, ELMO1, ELP3, EMILIN1, EML4, ENGASE, ENTPD4, ENY2, EPHA8, EPHB4, EPHX2, ERF, ERI1, ERLIN2, ERRFI1, EVI5, EXOSC4, EXT1, EXTL3, FAM110B, FAM13A, FAM81A, FAM91A1, FAN1, FANCF, FBLN1, FBN2, FBXL6, FBXO17, FBXW8, FCRLA, FDFT1, FDXR, FGF8, FHIP2B, FIBCD1, FIBIN, FKBP10, FKBP14, FKBP7, FLVCR2, FNTA, FOXC2, FOXF1, FOXL1, FUT3, FUT4, FUT6, FZD1, FZD4, FZD7, GADD45G, GAS2, GASK1B, GATA4, GFUS, GLCCI1, GMIP, GNLY, GORASP2, GPAA1, GPX8, GRTP1, GTF2E2, GXYLT1, HABP2, HDAC11, HMGA2, HOOK3, HOXC11, HR, HSF1, HSP90B1, HSPA12B, IGF2BP1, IGF2BP2, IL13RA1, IMPA1, INTS10, INTS4, INTS8, INTS9, KAZALD1, KCND3, KCNIP4, KCNJ5, KDELR2, KDM4C, KIF16B, KIRREL3, KLF7, LAPTM4A, LAPTM4B, LEPROTL1, LHFPL6, LOXL2, LPAR1, LRCH1, LRP12, LRP6, LRRC1, LRRC14, LRRFIP2, LSM1, LTBP3, LTBP4, MAF1, MAGI1, MAK16, MAML2, MAP4K2, MAP6, MCFD2, MCHR1, MCPH1, MEPCE, MFAP2, MFAP4, MID2, MINDY2, MLH3, MLYCD, MMP2, MRPS28, MTDH, MTFR1, MTMR2, MTMR9, MTSS2, MYLIP, MYO1E, NBN, NCOA2, NDUFB9, NELL1, NHLH1, NNAT, NOS1, NPC1, NRCAM, NRTN, NRXN2, NSD3, NSMAF, NSMCE2, NTAQ1, NUDCD1, NUP160, NUP98, NYNRIN, OAF, OLFML1, OLFML3, OLIG1, OLIG2, OSTF1, OTUD6B, OTX2, PAFAH1B3, PAK3, PAPSS1, PARP8, PBX4, PCDH18, PCM1, PDE7A, PDGFC, PDIA6, PDS5B, PELI1, PEX2, PGRMC1, PHF20L1, PHF21A, PINX1, PIPOX, PITPNM3, PITRM1, PLAAT5, PLAG1, PLAGL2, PLEKHG2, PLK2, PLPBP, PODXL, POGLUT3, POLB, POLR2K, POLR3D, POP1, POR, PPM1H, PPP2CB, PPP2R2A, PRKCSH, PRKDC, PRMT3, PSD3, PTDSS1, PTK2, PTN, PUF60, QDPR, RAB2A, RAD21, RAP1GAP2, RAPGEF1, RASSF4, RB1CC1, RBMS3, RCOR2, RECK, RECQL4, REEP4, RGL1, RGS7, RHOBTB2, RIPK2, RNF139, RNF170, RPN2, RRAGA, RRBP1, SAP130, SART1, SCML2, SEL1L3, SELENBP1, SEMA3A, SEMA4C, SENP1, SF3B2, SGK1, SGMS1, SHKBP1, SLC16A9, SLC1A3, SLC20A2, SLC25A29, SLC25A32, SLC25A35, SLC33A2, SLC39A14, SLC46A3, SMYD5, SND1, SNRNP200, SNX16, SOBP, SORBS3, SORCS1, SPINDOC, SPRING1, SQLE, SSH2, SSR3, ST6GALNAC3, STAU2, STK3, STK39, STT3A, SUPT5H, TAF2, TFAP2B, TGS1, TM2D2, TMEM132D, TMEM161A, TMEM65, TMEM70, TNKS, TOP1MT, TRAM1, TRAPPC9, TRIB2, TRIM67, TRPS1, TSC22D2, TSKU, TULP4, TYW2, UBE2V2, UBE2W, UBR5, USP46, UTP23, UXS1, VIPR2, VIRMA, VKORC1L1, VPS28, VPS37A, WASHC5, WRN, XPO7, XRN1, YKT6, YTHDF3, YWHAZ, ZBTB10, ZC3H3, ZDHHC20, ZFAND1, ZFHX4, ZFP41, ZFTRAF1, ZNF250, ZNF462, ZNF623, ZNF7, ZNF706
Column: Table_1.xls-rhabd_mods-Module_2
Caption: multiple RMS gene expression datasets and 50 consensus gene expression modules were generated ( **Supplementary Table S1**)  The 50 consensus modules. xlsx  Click here for additional data file

Genes (290): A2M, ABI3, ACAP1, ACSL5, ADA2, ADAMDEC1, ADAP2, ADORA3, AGAP1, AHR, AKNA, ALOX5, ANXA1, AOAH, APBB1IP, APOBEC3C, APOBEC3G, APOE, APOL1, APOL3, APOL6, ARHGDIB, ARPC1B, ARRDC2, ATP2A3, B2M, BATF, BIN2, BLNK, BTK, BTN3A2, C1QA, C1QB, C1QC, C1R, C1S, C1orf162, C3AR1, CAPG, CARD11, CARD6, CASP1, CASP4, CASP8, CCDC88B, CCL13, CCL19, CCL22, CCL8, CCNB1IP1, CCR1, CD14, CD163, CD180, CD19, CD2, CD27, CD33, CD37, CD38, CD3D, CD3E, CD3G, CD4, CD48, CD52, CD53, CD6, CD69, CD7, CD72, CD74, CD79A, CD83, CD86, CD93, CD96, CLEC7A, CORO1A, CSF1R, CSF2RB, CSF3R, CTSB, CTSH, CTSO, CTSS, CTSW, CXCL16, CYBA, CYBB, CYTH4, DAB2, DDX60, DEF6, DENND1C, DENND2D, DHX58, DOCK2, DOK2, DPEP2, DTX3L, ELL3, EOMES, EPSTI1, EVI2B, FAM241A, FCER1G, FCER2, FCGR2A, FCHO1, FCRL3, FCRL5, FERMT3, FGD2, FGL2, FGR, FMNL1, FOLR2, FPR3, FSD1, FUCA1, FXYD5, FYB1, GBP4, GIMAP1, GIMAP2, GIMAP4, GIMAP6, GIMAP7, GIMAP8, GLIPR1, GM2A, GMFG, GPR65, HCLS1, HCST, HERC6, HK2, HNMT, HSH2D, HVCN1, ICAM3, IFI35, IFI44, IFI44L, IFI6, IFIH1, IFIT1, IFIT2, IFIT3, IGSF6, IKZF1, IKZF3, IL10RA, IL16, IL1B, IL1R1, IL2RB, IL2RG, IL7R, INPP5D, IRF1, IRF8, IRF9, ITGAL, ITGAM, ITGAX, ITGB2, ITGB7, ITK, JAK3, KCNAB2, KLHL6, LAIR1, LAPTM5, LAT, LAX1, LCK, LCP1, LCP2, LGALS2, LGALS3, LILRB1, LILRB2, LILRB4, LPAR6, LY75, LY86, LY9, LYN, LYZ, MAP4K1, MLKL, MR1, MS4A1, MS4A6A, MSR1, MX1, MX2, MYO1F, NCF2, NCF4, NCKAP1L, NIBAN3, NLRC5, NMI, NT5E, OAS1, OAS2, OAS3, OASL, PARP14, PARP9, PARVG, PECAM1, PIK3AP1, PIK3CD, PIK3CG, PIK3IP1, PIK3R5, PIM2, PLAAT4, PLCB2, PLCG2, PLEK, PLSCR1, PROS1, PSTPIP1, PTPN6, PTPN7, PTPRC, PTPRCAP, PTPRJ, RAC2, RASAL3, RASGRP2, RBM47, RIGI, RIPK3, RNASE6, RNASET2, RNF213, SAMD9, SAMD9L, SAMHD1, SASH3, SCML4, SELENOP, SELL, SHFL, SIGLEC1, SIRPG, SIT1, SLA2, SLAMF7, SLAMF8, SLCO2B1, SMOC2, SP100, SP110, SP140L, SQOR, SRGN, STAT1, SYK, TBXAS1, TCL1A, TET1, TFEC, TGFBR2, TLR1, TLR8, TM4SF1, TMC8, TNFRSF14, TNFRSF1B, TNFSF10, TPP1, TRAF3IP3, TRIM22, TRPV2, TYMP, TYROBP, UBASH3A, VAMP8, VAV1, VSIG4, WAS, WDFY4, ZNF711
Column: Table_1.xls-rhabd_mods-Module_3
Caption: multiple RMS gene expression datasets and 50 consensus gene expression modules were generated ( **Supplementary Table S1**)  The 50 consensus modules. xlsx  Click here for additional data file

Genes (180): ABHD5, ABI1, ABRAXAS2, ACADM, ACADSB, ACOX1, ACTL8, ACTR10, ADCY7, AK3, AKTIP, ALDH6A1, ALDH9A1, ALG2, ANKRD12, ANKRD13C, AP2B1, APOL5, APPBP2, APTX, ARFIP1, ARHGAP5, ARID4A, ARL2BP, ARMCX3, ATE1, ATG2B, ATXN1, BDP1, BNIP2, BTAF1, C6orf62, C6orf89, CAB39, CAMSAP1, CASK, CCNDBP1, CCNI, CCPG1, CDC37L1, CDC50A, CDKN2AIP, CHIC2, CLCN3, CLIP1, CLOCK, CMPK1, CPD, CRK, CYLD, DCAF10, DCAF12, DENND4A, DENND4C, DIS3L, DMXL1, DNAJA2, DNAJB14, DOCK8, ELF2, ENTPD5, EPS15, ERP44, ESCO1, ESYT2, EXD2, EXOC1, EXOC5, EZH1, FAM120A, FAM149B1, FBXL5, FBXO9, FBXW2, FRYL, GAPVD1, GCC2, GGNBP2, GLUD1, GNA13, GNPDA2, GRM4, H2AC25, HAPSTR1, HDHD2, HECTD1, HMGA2, IBTK, IFNAR1, IFT74, IGF2BP1, IKZF5, ISCA1, JAK2, JKAMP, KAT2B, KIAA1328, KIFBP, KTN1, LATS1, LMBRD1, LYST, MARF1, MED14, MEF2A, MMUT, MRTFB, MTMR10, MYO5A, NBR1, NCOA4, NEK9, NFKB1, NFX1, NUBPL, OSTF1, PALS1, PDS5A, PHF11, PHKB, PIGN, PITPNA, POLI, PPM1A, PPP2R5E, PSEN1, RAB18, RABEP1, RBL2, RELCH, RHOBTB1, RLIM, RNF20, RNF38, RRAGA, SCARB2, SECISBP2L, SERINC1, SERINC3, SETX, SHOC2, SLAIN2, SLC30A9, SLC35A1, SLC35A3, SNX14, SOS2, SPPL2A, SPTLC1, STX7, SYNE2, TAB2, TAOK1, TAPT1, TERF2IP, THAP9, TMEM59, TOGARAM1, TOR1A, TRAPPC6B, TRIM37, TRIP11, TRPM7, UBAP1, UBE2A, UBQLN1, UBR2, USP38, USP8, VAMP3, VPS26A, VPS35, WAC, WDFY3, YPEL5, ZBTB1, ZC3H14, ZFAND5, ZNF510, ZYG11B
Column: Table_1.xls-rhabd_mods-Module_4
Caption: multiple RMS gene expression datasets and 50 consensus gene expression modules were generated ( **Supplementary Table S1**)  The 50 consensus modules. xlsx  Click here for additional data file

Genes (143): ACTN4, ADAT3, AGBL1, AKAP8L, AKT1S1, AKT2, ANKS1B, AP1M1, AP2S1, AP3D1, ARHGEF11, ARMC6, ATG4D, ATP13A1, ATP5F1D, BLOC1S3, BRD4, BTBD2, BYSL, CARM1, CC2D1A, CCDC124, CCDC9, CCDC97, CDC34, CDC37, CHERP, CHRNB3, CIC, CLASRP, CLPP, CNOT3, CNR1, COPE, COQ8B, CSNK1G2, DCAF15, DDX49, DHX34, DMAC2, DNM2, DPP9, DUS3L, EEF2, EIF3G, ELOF1, EPS15L1, ERCC1, EXOSC5, FAM32A, FARSA, FBL, FBXL12, FIZ1, FKBP8, GATAD2A, GEMIN7, GET3, GPX4, GRAMD1A, GRWD1, GSK3A, GTF2F1, HDGFL2, HNRNPUL1, IPO4, KEAP1, KHSRP, LENG8, LONP1, LSM4, LSM7, MAU2, MBOAT7, MRPL4, MRPS12, MZF1, NACC1, NCLN, NFKBIB, NOS1, NOSIP, NR2F6, NUMBL, PAF1, PES1, PIAS4, PIH1D1, PNPLA6, POLD1, POLR2E, PPP2R1A, PPP6R1, PRKCSH, PRMT1, PRPF31, PSMC4, PSMD8, PTBP1, QTRT1, RAB8A, RANBP3, RAVER1, RBM42, RFXANK, RUVBL2, SAE1, SCAF1, SCAMP4, SF3A2, SH3GL1, SMARCA4, SMG5, SNRNP70, SNRPA, STRN4, SUPT5H, SYMPK, TBCB, TCF3, TIMM13, TIMM29, TIMM44, TIMM50, TLE5, TMEM147, TMEM161A, TNPO2, TRABD, TRIM28, TRIR, TRMT1, TYK2, U2AF2, UPF1, WDR18, XAB2, XRCC1, YIF1B, YJU2B, ZNF317, ZNF526, ZNF574
Column: Table_1.xls-rhabd_mods-Module_5
Caption: multiple RMS gene expression datasets and 50 consensus gene expression modules were generated ( **Supplementary Table S1**)  The 50 consensus modules. xlsx  Click here for additional data file

Genes (120): ABCB10, ABL2, ACBD3, ACBD6, ADIPOR1, ADSS2, AKT3, ANGEL2, ANP32E, APH1A, ARHGEF11, ARID4B, ARNT, ASH1L, ATF6, B3GALNT2, B4GALT3, BPNT1, CDC42BPA, CDC73, CENPL, CEP350, CHD1L, CLK2, CNIH4, CNST, COP1, DAP3, DARS2, DEDD, DENND4B, DHX9, DRC8, DSTYK, DUSP12, ELK4, EPRS1, FAM20B, FBXO28, FH, FLAD1, FLVCR1, FSAF1, GATAD2B, GGPS1, GNPAT, GOLPH3L, GON4L, GORAB, GPATCH2, GPATCH4, IARS2, ILF2, INTS7, IPO9, ISG20L2, IVNS1ABP, JTB, KCTD3, KHDC4, KLHL12, KLHL20, LIN9, LTAP1, METTL13, MRPL24, MRPL9, MRPS14, NDUFS2, NSL1, NUP133, NVL, ODR4, PFDN2, PIP5K1A, PMF1, POGK, POGZ, POLR3C, POU2F1, PPP1R15B, PRCC, PRPF3, PSMB4, PYGO2, RBBP5, RBM8A, RFX5, RO60, RPRD2, RPS6KC1, SCAMP3, SCCPDH, SCYL3, SETDB1, SMG5, SMG7, SMYD2, SNX27, STX6, TADA1, TAF5L, TBCE, TFB2M, TIPRL, TOR1AIP2, TP53BP2, TPR, TSNAX, UBAP2L, UBE2Q1, UCHL5, URB2, USP21, VPS45, VPS72, WDR26, XPR1, YY1AP1, ZBTB41
Column: Table_1.xls-rhabd_mods-Module_6
Caption: multiple RMS gene expression datasets and 50 consensus gene expression modules were generated ( **Supplementary Table S1**)  The 50 consensus modules. xlsx  Click here for additional data file

Paper: PMC9924292 (part 1 of 2)
